Paper: PMC11132699
Gene lists read by software from the paper's tables and supplementary files (Rummagene). Names were converted to human gene symbols, whatever the organism studied; row order is not kept.

Column: v1.xml-Table_1-ID
Genes (8): ADCY6, ADCY3, ADCY5, ADCY9, ADCY4, ADCY2, ADCY7, ADCY1
